Source: Rummagene, which extracts columns of genes from supplementary tables. Genes are given as human symbols even where the study used another organism, and not in the table's order.

Genes (1644): AAMP, AAR2, ABCA2, ABCA3, ABCD4, ABCF3, ABCG1, ABHD14B, ABHD17A, ABLIM3, ABR, ABT1, ACAA1, ACAP3, ACO2, ACSF2, ACTN3, ACTR1B, ACTR5, ADAM11, ADAM15, ADAMTS7, ADCK2, ADCY9, ADCYAP1R1, ADGRB2, ADGRL1, ADISSP, ADPRS, ADSS1, AEBP1, AFG2B, AGAP3, AGO2, AGPAT2, AGRN, AHDC1, AHNAK2, AIFM2, AJAP1, AK1, AKNA, AKR7A2, AKT1, AKT2, ALDOA, ALG12, ALG2, ALKBH2, ALPL, AMBRA1, AMER1, AMPD2, AMPD3, ANAPC2, ANGEL1, ANKRD24, ANKRD39, ANKRD52, ANKRD9, ANKS3, ANO7, ANO8, ANPEP, ANTXR2, AOC2, AP2A1, AP2A2, AP5B1, AP5Z1, APBA2, APBA3, APBB1, APCDD1L, APLP1, APOE, AQP3, ARAP1, ARAP3, ARC, ARF5, ARFGAP1, ARFGAP2, ARHGAP17, ARHGAP22, ARHGAP35, ARHGAP45, ARHGDIA, ARHGEF1, ARHGEF11, ARHGEF16, ARHGEF17, ARHGEF18, ARHGEF19, ARHGEF25, ARHGEF4, ARL4D, ARL8A, ARRDC1, ARVCF, ASAP3, ASL, ASPHD2, ASPSCR1, ASS1, ASTN2, ATG101, ATG2A, ATG9A, ATN1, ATP13A2, ATP1A3, ATP2A3, ATP8B3, ATXN2L, AUP1, AVPI1, AXIN1, B4GALNT1, B4GALNT3, B4GALT2, B4GALT7, B4GAT1, B9D2, BAHD1, BAIAP2, BAMBI, BAP1, BAX, BCAM, BCAN, BCAR1, BCKDK, BCL2L1, BCL9, BCL9L, BCR, BGN, BICRA, BIN1, BIN3, BLOC1S4, BMF, BMP1, BMP7, BOK, BRAT1, BRI3, BRMS1, BRSK2, BSG, BTBD17, BTBD2, BTBD6, BTG1, BYSL, C11orf24, C11orf68, C14orf93, C19orf47, C1orf115, C1orf94, C2CD2, C3orf18, C6orf47, C8orf58, C8orf82, CA12, CA4, CACFD1, CACNA1B, CACNA1G, CACNA1H, CACNA2D2, CACNB1, CACNB3, CACNG7, CACNG8, CACTIN, CADM4, CALM3, CAMK2N1, CAMSAP1, CAND2, CAPN1, CAPN5, CAPNS1, CARD10, CARD11, CARM1, CARS1, CBLC, CBX2, CCBE1, CCDC102A, CCDC167, CCDC22, CCDC24, CCDC3, CCDC40, CCDC51, CCDC71L, CCDC74A, CCDC74B, CCDC8, CCDC85B, CCDC97, CCM2, CCM2L, CCNJL, CCS, CD151, CD1D, CD276, CD81, CD82, CDAN1, CDC34, CDC42BPB, CDC42EP1, CDC42EP2, CDH11, CDH4, CDH6, CDHR1, CDIP1, CDK10, CDK16, CDK18, CDK20, CDK2AP2, CDK4, CDK5R1, CDK9, CDPF1, CELSR2, CELSR3, CEND1, CEP170B, CEP250, CERCAM, CERS4, CES2, CFAP144, CFAP46, CFAP96, CHAC1, CHCHD5, CHCHD6, CHERP, CHFR, CHLSN, CHMP1A, CHMP7, CHPF, CHST10, CHST14, CHST8, CHST9, CIAO3, CIB2, CIC, CITED2, CITED4, CKB, CLASRP, CLCN7, CLDN19, CLDN6, CLEC11A, CLEC16A, CLIP2, CLK3, CLP1, CLPB, CLPP, CLPTM1L, CLTB, CMTM7, CMTR1, CNIH2, CNIH3, CNKSR1, CNN1, CNOT12, CNOT3, CNTFR, CNTN2, CNTROB, COASY, COBL, COL18A1, COL4A2, COL6A2, COL6A3, COL8A2, COL9A2, COMMD5, COQ8B, CORO2B, COX6B2, CPAMD8, CPNE2, CPSF1, CPSF4, CPXM1, CRABP2, CRACR2B, CRAT, CREB3, CREB3L1, CRIP2, CRMP1, CRTC1, CRYBA4, CRYBG2, CSK, CSPG4, CST3, CSTPP1, CTIF, CTNNBIP1, CTU2, CTXN1, CUEDC1, CUL7, CUL9, CXXC5, CYBA, CYBC1, CYP11A1, CYP2U1, CYTH2, D2HGDH, DAB2IP, DAG1, DAGLB, DALRD3, DAPK3, DBN1, DCAF15, DCHS1, DCTPP1, DCXR, DDAH2, DDX28, DDX41, DDX49, DDX54, DEAF1, DENND2A, DGAT1, DGCR2, DGKZ, DHCR7, DHRS4, DHRS4L2, DHX37, DHX58, DIPK1B, DIRAS1, DLEU7, DLG4, DLGAP4, DMPK, DMWD, DNAJB2, DNAJC17, DNAJC9, DNM1, DNM2, DOCK6, DOK1, DOK4, DOLK, DOT1L, DPF1, DPH1, DPP3, DPYSL5, DTX1, DTX2, DUS3L, DUSP23, DUSP4, DVL1, DYNC2I2, DYSF, E2F1, E2F4, EBF4, ECEL1, ECSIT, EEF1A2, EEF2KMT, EEFSEC, EFEMP2, EFHD1, EFHD2, EFNB1, EFS, EGFR, EHD1, EHD2, EHD3, EHD4, EHMT1, EHMT2, ELAPOR1, ELF4, EMD, EMILIN3, EML3, ENC1, ENDOD1, ENGASE, ENKD1, ENO3, ENPP5, ENTPD6, ENTREP3, EOLA1, EPB41L1, EPDR1, EPHA2, EPHA8, EPHB2, EPHB6, EPHX1, EPN1, EPS8L1, ERBB2, ERF, ERFE, ESPN, ESS2, ETNK2, ETV4, EXOC3, EXOSC5, EXTL3, F10, F2R, FAAH, FADS3, FAHD2B, FAM117A, FAM174C, FAM20C, FAM3A, FAM43B, FAM50A, FAM53B, FASN, FASTK, FASTKD4, FBLN2, FBN3, FBXL12, FBXL15, FBXL19, FBXO10, FBXO2, FBXO31, FBXW4, FBXW5, FCHSD1, FDXR, FEZ2, FGF18, FGFR4, FGFRL1, FHIP1B, FHIP2B, FHL3, FHOD3, FIBCD1, FIZ1, FKBP10, FKBP8, FLII, FLNA, FLNC, FLOT2, FLT4, FN3K, FN3KRP, FNDC10, FNDC5, FOXA3, FOXK1, FOXM1, FOXO4, FOXRED1, FPGS, FRZB, FSCN1, FSD1, FURIN, FXR2, FXYD6, FYN, FZD2, FZR1, G6PD, GAA, GAL3ST3, GALK1, GALNT14, GALNT16, GALNT2, GAMT, GAS2L1, GAS7, GASK1A, GCAT, GDF15, GDPD5, GEMIN4, GEMIN8, GFER, GFRA1, GGT1, GGT7, GIPC1, GJC3, GLB1L2, GLIS2, GLMP, GLRX5, GLT1D1, GMEB2, GMIP, GNA11, GNA12, GNAI2, GNB1L, GNB2, GNG7, GNPTG, GPANK1, GPC1, GPC2, GPHA2, GPR108, GPR153, GPR162, GPRC5C, GPRIN1, GPS1, GPSM3, GPT2, GPX1, GRB7, GRIK5, GRK2, GRK6, GRM4, GRN, GRWD1, GSK3A, GSN, GSPT2, GSS, GTF3C1, GTF3C5, H1-0, H1-10, H1-4, H2AX, H6PD, HAGH, HASPIN, HCFC1R1, HCN4, HDAC4, HDAC5, HDHD5, HELQ, HEMK1, HERPUD1, HEXD, HEYL, HGS, HID1, HIPK3, HIRIP3, HLA-E, HLA-F, HMG20B, HNRNPF, HOMER3, HPCAL1, HPN, HPS6, HS1BP3, HS6ST1, HSD11B1L, HSD11B2, HSD17B8, HSD3B7, HSF1, HSPA12B, HSPG2, HTR3A, HYAL1, HYAL2, IDH2, IFI35, IFRD2, IFT140, IFT70A, IGDCC3, IGFBP2, IGFBPL1, IGLON5, IGSF21, IGSF9, IGSF9B, IL10RB, IL17D, IL17RC, IL4R, IL6ST, ILKAP, IMP3, IMPDH1, INAFM1, INF2, INHBE, INO80B, INO80E, INPP5A, INPP5J, INTS1, INTS11, INTS15, INTS5, IP6K1, IPO4, IQCE, IQSEC1, IRF2BP1, IRF3, ISYNA1, ITGA3, ITGA5, ITPKC, ITPRIPL1, JAGN1, JMJD4, JMJD8, JPH3, JUP, KAT5, KATNB1, KAZN, KCNAB2, KCNE5, KCNG1, KCNH2, KCNH6, KCNIP1, KCNK10, KCNK12, KCNK5, KCNN1, KCNQ2, KCTD14, KCTD5, KDM4B, KDM6B, KEAP1, KEL, KHK, KHNYN, KIAA0930, KIAA2013, KIF1A, KIF26A, KIF7, KIFC1, KIRREL1, KLF10, KLF11, KLHDC8A, KLHDC8B, KLHDC9, KLHL21, KLHL22, KLHL25, KLHL26, KLK10, KLRG2, KMT2D, KNDC1, KRABD3, KRI1, KRT18, KRT7, KTI12, L1CAM, LAMA5, LATS2, LAYN, LBH, LCK, LCMT2, LDB1, LDOC1, LENG8, LFNG, LGALS3BP, LGI4, LGMN, LHPP, LIF, LINGO1, LLGL1, LMCD1, LMF1, LMNB2, LONP1, LOXL1, LPAR2, LPCAT1, LPIN2, LRFN1, LRFN3, LRP1, LRP3, LRP5, LRRC14, LRRC41, LRRC45, LRRC75A, LRRC75B, LRWD1, LSM10, LSR, LSS, LTB4R, LTBP4, LYNX1, LZTR1, LZTS1, LZTS2, MACROH2A2, MAEA, MAF1, MAN1B1, MAN2B1, MAN2C1, MAP1S, MAP2K2, MAP2K3, MAP2K7, MAP3K12, MAP3K6, MAP4K2, MAPK12, MAPK8IP1, MAPK8IP3, MAPKAPK2, MAPKAPK3, MARCHF8, MARK4, MARS2, MASP1, MAST1, MAST2, MATCAP1, MATK, MAZ, MBD3, MBOAT7, MBP, MCAT, MCM3AP, MCRS1, MDFI, MEA1, MED15, MED16, MED25, MEF2D, MEGF11, MEGF8, MEIS3, MEN1, METRN, METTL26, MFNG, MFSD12, MFSD2A, MFSD2B, MGAT1, MGAT4B, MGAT5B, MIB2, MID1IP1, MIF4GD, MIGA2, MINK1, MLF2, MLST8, MMP14, MMP15, MMP17, MMP2, MNT, MOB2, MOB3A, MOGS, MON1A, MORC2, MOV10, MPND, MPP3, MRGBP, MRM3, MRPL12, MRPL23, MRPL4, MRPL41, MRPL43, MRPS12, MRPS2, MRPS26, MRPS34, MSRB1, MTA1, MTCL2, MTSS2, MUC3A, MUC4, MUTYH, MVB12B, MVD, MXRA5, MXRA8, MYBL2, MYCN, MYDGF, MYH14, MYLIP, MYO18A, MYO9B, NAA80, NACAD, NACC1, NAGK, NAGLU, NALF2, NAPRT, NAT14, NAT2, NAXD, NBEAL2, NCAN, NCBP2AS2, NCKAP5L, NCKIPSD, NCOR2, NCS1, NDRG2, NDST1, NDUFA13, NDUFAF3, NECAB2, NECTIN2, NEFH, NEK8, NELFA, NELFB, NES, NFASC, NFKB2, NGEF, NGFR, NGRN, NHERF1, NHSL3, NIBAN2, NICOL1, NINJ1, NISCH, NKAIN1, NLGN2, NLGN3, NLRX1, NMRAL1, NOC2L, NOP9, NOS1AP, NOTCH1, NPHP4, NPLOC4, NPRL3, NPTX2, NPTXR, NR2F6, NRG3, NRGN, NRSN2, NRXN2, NSMCE3, NSMF, NT5C, NT5M, NTMT1, NUDT8, NUMBL, NUP210, NYNRIN, OCEL1, OGDHL, OGFR, OLFM2, OPCML, OPN3, ORMDL3, OTUD5, OXLD1, P2RY11, P3H1, P3H3, P4HB, P4HTM, PABIR1, PABPC5, PACS1, PACS2, PACSIN3, PADI3, PAK4, PALD1, PALM, PAMR1, PANX1, PANX2, PAQR8, PARD6A, PARS2, PASK, PBX2, PC, PCBP3, PCBP4, PCDH1, PCDH19, PCDHAC2, PCED1A, PCIF1, PCK2, PCNX3, PCYT2, PDE2A, PDE4A, PDGFRB, PDLIM2, PDLIM4, PDYN, PDZD4, PELI3, PELO, PELP1, PEPD, PER1, PEX11B, PEX16, PEX6, PFKFB4, PFKL, PGAP3, PGAP6, PGGHG, PGLS, PGP, PHC2, PHF23, PHKG2, PHLDB1, PHYHIP, PI4KA, PI4KB, PIANP, PIAS4, PICK1, PIEZO1, PIGQ, PIGT, PIM1, PIM3, PIP5K1C, PIP5KL1, PISD, PITPNM1, PJA1, PKD1, PKDCC, PKIG, PKN1, PLA2G2A, PLA2G6, PLAGL2, PLAT, PLBD2, PLCD1, PLCG1, PLD2, PLEC, PLEKHG2, PLEKHG3, PLEKHG6, PLEKHH3, PLEKHM2, PLEKHO1, PLIN3, PLPPR2, PLPPR3, PLTP, PLXNA1, PLXNB2, PLXND1, PMVK, PNKP, PNMA1, PNPLA6, PODXL2, POFUT2, POLD1, POLD2, POLG, POLR3H, POLRMT, POM121, POMGNT2, POP7, POR, PORCN, PPARD, PPARGC1A, PPDPF, PPIL6, PPL, PPM1J, PPP1CA, PPP1R13L, PPP1R14A, PPP1R18, PPP1R1A, PPP1R8, PPP1R9B, PPP2R1A, PPP2R2C, PPP2R2D, PPP2R5D, PPP4C, PPRC1, PRDX5, PREX1, PRKCG, PRKCZ, PRKD2, PRMT2IP, PRODH, PROSER2, PRR12, PRR36, PRRC2A, PRRT1, PRRT2, PRRT3, PRSS8, PRX, PSKH1, PSMD3, PTAFR, PTCD1, PTDSS2, PTGS1, PTK7, PTMS, PTOV1, PTP4A3, PTPN23, PTPN5, PTPRF, PTPRN, PTPRN2, PTPRU, PUF60, PURA, PUS1, PUSL1, PVR, PWP2, PXN, PYCARD, PYCR1, PYCR3, PYGB, PYGM, PYM1, QSOX1, QSOX2, RAB11B, RAB11FIP3, RAB36, RAB37, RAB39B, RAB40C, RAB5C, RAB9A, RABGGTA, RABL6, RAC3, RALY, RANGAP1, RAPGEF1, RAPGEFL1, RARA, RARG, RASD2, RASSF1, RASSF4, RBFOX3, RBM38, RBM42, RBPMS2, RCE1, RCOR2, REC8, REEP2, REEP4, REEP6, RELA, RENBP, RET, RETSAT, REXO1, RFNG, RFX5, RFXANK, RGMA, RGMB, RGP1, RGS10, RGS14, RGS16, RGS3, RHBDD2, RHBDF1, RHBDF2, RHEBL1, RHOBTB2, RHOD, RHOG, RHOH, RHOU, RHPN1, RIC8A, RIMKLA, RIMS4, RING1, RIPK1, RITA1, RNF126, RNF157, RNF187, RNF26, RNF40, RNPEPL1, ROGDI, RPP25, RPP25L, RPS6KA4, RPTOR, RPUSD1, RRAS, RRP1, RRP12, RSPO4, RTKN, RTL6, RTL8B, RTN2, RTN4R, RTN4RL2, RUFY1, RUNDC3A, RUSF1, RUVBL2, S100A14, S100A16, SAC3D1, SACK1D, SACK1G, SACK1H, SALL2, SAMD4B, SARDH, SART1, SBF1, SBK1, SCAMP4, SCAND1, SCAP, SCARA3, SCARB1, SCN5A, SCRIB, SCRN2, SCUBE1, SCYL1, SDC3, SDCBP2, SDF2L1, SDF4, SDK1, SDK2, SEC13, SEC61A1, SELENON, SEMA3F, SEMA4A, SEMA4B, SEMA4C, SEMA4G, SEMA6B, SENP3, SENP8, SEPTIN9, SERPINE1, SERPINF1, SERPINH1, SERTAD3, SESN2, SETD1A, SEZ6, SEZ6L2, SF1, SF3A2, SFRP2, SGSM2, SGSM3, SGTA, SH2D5, SH3BGRL3, SH3BP1, SH3BP5L, SH3GLB2, SHARPIN, SHC1, SHF, SHISA4, SHISA6, SIAH2, SIGIRR, SIL1, SIPA1, SIRPA, SIRT3, SIT1, SKI, SKIC2, SLC10A3, SLC10A4, SLC12A4, SLC12A7, SLC12A9, SLC13A5, SLC15A3, SLC16A13, SLC19A1, SLC1A4, SLC1A5, SLC22A23, SLC25A1, SLC25A10, SLC25A22, SLC25A23, SLC25A29, SLC25A39, SLC25A43, SLC25A44, SLC26A11, SLC27A1, SLC27A4, SLC29A3, SLC2A1, SLC30A3, SLC33A2, SLC35A2, SLC35A4, SLC35C1, SLC35E4, SLC35H1, SLC37A4, SLC38A10, SLC38A12, SLC39A3, SLC3A2, SLC44A2, SLC4A11, SLC4A2, SLC52A2, SLC61A1, SLC66A1, SLC66A2, SLC67A1, SLC67A2, SLC6A11, SLC6A9, SLC7A5, SLC7A8, SLC8A2, SLITRK5, SLX9, SMAD7, SMARCB1, SMARCD2, SMARCD3, SMIM10L2B, SMO, SMOX, SNAP47, SNAPC2, SNAPC4, SNCG, SNF8, SNN, SNRNP70, SNX21, SNX33, SNX8, SOBP, SOCS5, SOCS6, SORBS3, SOX13, SP2, SPATA2, SPATA20, SPATC1L, SPEG, SPG7, SPIB, SPINDOC, SPINT1, SPPL2B, SPRY2, SPRY4, SPTBN2, SQSTM1, SRC, SRCAP, SREBF1, SRM, SRRM2, SRRM3, SSC4D, SSH3, ST14, ST3GAL4, ST6GALNAC4, ST6GALNAC6, STAC2, STARD10, STARD3, STAT5A, STC2, STEAP3, STK10, STK11, STK11IP, STK16, STRA6, STRADA, STXBP2, SUFU, SUMF1, SUN2, SURF4, SUSD3, SUV39H1, SWI5, SYMPK, SYNGAP1, SYNGR2, SYNGR3, SYT11, SYT2, SYT3, TAB1, TACC3, TADA3, TAF10, TAF6, TAF6L, TAFA5, TAFAZZIN, TAGLN2, TAP1, TARBP2, TARS2, TBC1D10B, TBC1D17, TBC1D9B, TBCD, TBKBP1, TBL2, TCEA2, TCF25, TCF3, TEAD2, TEAD4, TECPR2, TEF, TELO2, TENM4, TENT5B, TEPSIN, TET3, TEX264, TFIP11, THAP11, THAP4, THAP7, THEM6, THEMIS2, THOC6, THPO, THRA, TIE1, TJP3, TK1, TLCD1, TLCD3A, TLCD3B, TLE2, TLE5, TM7SF2, TMC6, TMED9, TMEM11, TMEM115, TMEM121B, TMEM130, TMEM150A, TMEM160, TMEM163, TMEM177, TMEM185B, TMEM200A, TMEM203, TMEM221, TMEM223, TMEM231, TMEM250, TMEM266, TMEM44, TMEM52, TMEM53, TMEM54, TMEM63A, TMEM63B, TMEM88, TMEM8B, TMEM92, TMEM94, TMUB2, TNFRSF10C, TNFRSF11A, TNFRSF12A, TNFRSF8, TNK1, TNN, TOLLIP, TOM1, TOP1MT, TOP3B, TOR1A, TP53I11, TP53RK, TPCN1, TPD52L2, TRABD, TRAF3, TRAF4, TRAF7, TRANK1, TRAP1, TRAPPC12, TRAPPC9, TREX1, TRIB3, TRIM21, TRIM28, TRIM62, TRIM8, TRMT1, TRMT61A, TRPC4AP, TRRAP, TSC2, TSC22D1, TSC22D4, TSEN34, TSPAN15, TSPAN17, TSPAN18, TSPAN9, TSPYL2, TSPYL4, TSR3, TSSC4, TST, TTLL1, TTLL12, TTLL3, TTYH1, TTYH3, TUBB4A, TUBB4B, TUBG1, TUBG2, TUFM, TULP3, TWF1, TXNL4A, TXNRD3, TYK2, TYRO3, TYSND1, UAP1L1, UBALD1, UBAP1, UBE2J2, UBL4A, UBTF, UBXN6, UCK1, ULK1, ULK3, UNC119, UNC5A, UNC5B, UNC93B1, UNKL, UPF1, UQCC4, UQCRFS1, URB2, UROS, USB1, USF2, USP5, UTF1, UVRAG, VAC14, VANGL1, VARS2, VASH1, VASP, VAV2, VGLL4, VPS11, VPS18, VRK3, VRTN, VWA1, VWCE, WDR13, WDR18, WDR24, WDR45B, WDR6, WDR62, WDR81, WDR90, WDTC1, WFS1, WIPI2, WIZ, WLS, WNK2, WRAP53, WRAP73, XPC, XRCC3, YARS2, YBX2, YDJC, YJU2, YKT6, YPEL1, ZBED3, ZBTB22, ZBTB39, ZBTB48, ZBTB7B, ZC3H3, ZC3H7B, ZER1, ZFP36L1, ZFP41, ZFTRAF1, ZFYVE1, ZKSCAN2, ZMYND19, ZNF133, ZNF205, ZNF219, ZNF280D, ZNF282, ZNF335, ZNF358, ZNF414, ZNF428, ZNF511, ZNF512B, ZNF513, ZNF574, ZNF576, ZNF579, ZNF581, ZNF584, ZNF599, ZNF646, ZNF672, ZNF687, ZNF688, ZNF76, ZNF768, ZNF775, ZNF784, ZNF787, ZNRF3, ZSCAN10, ZSWIM4, ZSWIM8, ZXDC
Column: supp_073502.119_Supplemental_TableS1_YTHDF2_DESeqResults_FINAL.xlsx-Upregulated-All_up_regulated_genes_log2_fold_change_1_AND_adjusted_p-value_0_05
Caption: Supplemental Material

Genes (1637): AAMP, AAR2, ABCA2, ABCA3, ABCD4, ABCF3, ABCG1, ABHD14B, ABHD17A, ABLIM3, ABR, ABT1, ACAA1, ACAP3, ACO2, ACSF2, ACTN3, ACTR1B, ACTR5, ADAM11, ADAM15, ADAMTS7, ADCK2, ADCY9, ADCYAP1R1, ADGRB2, ADGRL1, ADISSP, ADPRS, ADSS1, AEBP1, AFG2B, AGAP3, AGO2, AGPAT2, AGRN, AHDC1, AHNAK2, AIFM2, AJAP1, AK1, AKNA, AKR7A2, AKT1, AKT2, ALDOA, ALG12, ALG2, ALKBH2, ALPL, AMBRA1, AMER1, AMPD2, AMPD3, ANAPC2, ANGEL1, ANKRD24, ANKRD39, ANKRD52, ANKRD9, ANKS3, ANO7, ANO8, ANPEP, ANTXR2, AOC2, AP2A1, AP2A2, AP5B1, AP5Z1, APBA2, APBA3, APBB1, APCDD1L, APLP1, APOE, AQP3, ARAP1, ARAP3, ARC, ARF5, ARFGAP1, ARFGAP2, ARHGAP17, ARHGAP22, ARHGAP35, ARHGAP45, ARHGDIA, ARHGEF1, ARHGEF11, ARHGEF16, ARHGEF17, ARHGEF18, ARHGEF19, ARHGEF25, ARHGEF4, ARL4D, ARL8A, ARRDC1, ARVCF, ASAP3, ASL, ASPHD2, ASPSCR1, ASS1, ASTN2, ATG101, ATG2A, ATG9A, ATN1, ATP13A2, ATP1A3, ATP2A3, ATP8B3, ATXN2L, AUP1, AVPI1, AXIN1, B4GALNT1, B4GALNT3, B4GALT2, B4GALT7, B4GAT1, B9D2, BAHD1, BAIAP2, BAMBI, BAP1, BAX, BCAM, BCAN, BCAR1, BCKDK, BCL2L1, BCL9, BCL9L, BCR, BGN, BICRA, BIN1, BIN3, BLOC1S4, BMF, BMP1, BMP7, BOK, BRAT1, BRI3, BRMS1, BRSK2, BSG, BTBD17, BTBD2, BTBD6, BTG1, BYSL, C11orf24, C11orf68, C14orf93, C19orf47, C1orf115, C1orf94, C2CD2, C3orf18, C6orf47, C8orf58, C8orf82, CA12, CA4, CACFD1, CACNA1B, CACNA1G, CACNA1H, CACNA2D2, CACNB1, CACNB3, CACNG7, CACNG8, CACTIN, CADM4, CALM3, CAMK2N1, CAMSAP1, CAND2, CAPN1, CAPN5, CAPNS1, CARD10, CARD11, CARM1, CARS1, CBLC, CBX2, CCBE1, CCDC102A, CCDC167, CCDC22, CCDC24, CCDC3, CCDC40, CCDC51, CCDC71L, CCDC74A, CCDC74B, CCDC8, CCDC85B, CCDC97, CCM2, CCM2L, CCNJL, CCS, CD151, CD1D, CD276, CD81, CD82, CDAN1, CDC34, CDC42BPB, CDC42EP1, CDC42EP2, CDH11, CDH4, CDH6, CDHR1, CDIP1, CDK10, CDK16, CDK18, CDK20, CDK2AP2, CDK4, CDK5R1, CDK9, CDPF1, CELSR2, CELSR3, CEND1, CEP170B, CEP250, CERCAM, CERS4, CES2, CFAP144, CFAP46, CFAP96, CHAC1, CHCHD5, CHCHD6, CHERP, CHFR, CHLSN, CHMP1A, CHMP7, CHPF, CHST10, CHST14, CHST8, CHST9, CIAO3, CIB2, CIC, CITED2, CITED4, CKB, CLASRP, CLCN7, CLDN19, CLDN6, CLEC11A, CLEC16A, CLIP2, CLK3, CLP1, CLPB, CLPP, CLPTM1L, CLTB, CMTM7, CMTR1, CNIH2, CNIH3, CNKSR1, CNN1, CNOT12, CNOT3, CNTFR, CNTN2, CNTROB, COASY, COBL, COL18A1, COL4A2, COL6A2, COL6A3, COL8A2, COL9A2, COMMD5, COQ8B, CORO2B, COX6B2, CPAMD8, CPNE2, CPSF1, CPSF4, CPXM1, CRABP2, CRACR2B, CRAT, CREB3, CREB3L1, CRIP2, CRMP1, CRTC1, CRYBA4, CRYBG2, CSK, CSPG4, CST3, CSTPP1, CTIF, CTNNBIP1, CTU2, CTXN1, CUEDC1, CUL7, CUL9, CXXC5, CYBA, CYBC1, CYP11A1, CYP2U1, CYTH2, D2HGDH, DAB2IP, DAG1, DAGLB, DALRD3, DAPK3, DBN1, DCAF15, DCHS1, DCTPP1, DCXR, DDAH2, DDX28, DDX41, DDX49, DDX54, DEAF1, DENND2A, DGAT1, DGCR2, DGKZ, DHCR7, DHRS4, DHRS4L2, DHX37, DHX58, DIPK1B, DIRAS1, DLEU7, DLG4, DLGAP4, DMPK, DMWD, DNAJB2, DNAJC17, DNAJC9, DNM1, DNM2, DOCK6, DOK1, DOK4, DOLK, DOT1L, DPF1, DPH1, DPP3, DPYSL5, DTX1, DTX2, DUS3L, DUSP23, DUSP4, DVL1, DYNC2I2, DYSF, E2F1, E2F4, EBF4, ECEL1, ECSIT, EEF1A2, EEF2KMT, EEFSEC, EFEMP2, EFHD1, EFHD2, EFNB1, EFS, EGFR, EHD1, EHD2, EHD3, EHD4, EHMT1, EHMT2, ELAPOR1, ELF4, EMD, EMILIN3, EML3, ENC1, ENDOD1, ENGASE, ENKD1, ENO3, ENPP5, ENTPD6, ENTREP3, EOLA1, EPB41L1, EPDR1, EPHA2, EPHA8, EPHB2, EPHB6, EPHX1, EPN1, EPS8L1, ERBB2, ERF, ERFE, ESPN, ESS2, ETNK2, ETV4, EXOC3, EXOSC5, EXTL3, F10, F2R, FAAH, FADS3, FAHD2B, FAM117A, FAM174C, FAM20C, FAM3A, FAM43B, FAM50A, FAM53B, FASN, FASTK, FASTKD4, FBLN2, FBN3, FBXL12, FBXL15, FBXL19, FBXO10, FBXO2, FBXO31, FBXW4, FBXW5, FCHSD1, FDXR, FEZ2, FGF18, FGFR4, FGFRL1, FHIP1B, FHIP2B, FHL3, FHOD3, FIBCD1, FIZ1, FKBP10, FKBP8, FLII, FLNA, FLNC, FLOT2, FLT4, FN3K, FN3KRP, FNDC10, FNDC5, FOXA3, FOXK1, FOXM1, FOXO4, FOXRED1, FPGS, FRZB, FSCN1, FSD1, FURIN, FXR2, FXYD6, FYN, FZD2, FZR1, G6PD, GAA, GAL3ST3, GALK1, GALNT14, GALNT16, GALNT2, GAMT, GAS2L1, GAS7, GASK1A, GCAT, GDF15, GDPD5, GEMIN4, GEMIN8, GFER, GFRA1, GGT1, GGT7, GIPC1, GJC3, GLB1L2, GLIS2, GLMP, GLRX5, GLT1D1, GMEB2, GMIP, GNA11, GNA12, GNAI2, GNB1L, GNB2, GNG7, GNPTG, GPANK1, GPC1, GPC2, GPHA2, GPR108, GPR153, GPR162, GPRC5C, GPRIN1, GPS1, GPSM3, GPT2, GPX1, GRB7, GRIK5, GRK2, GRK6, GRM4, GRN, GRWD1, GSK3A, GSN, GSPT2, GSS, GTF3C1, GTF3C5, H1-0, H1-10, H1-4, H2AX, H6PD, HAGH, HASPIN, HCFC1R1, HCN4, HDAC4, HDAC5, HDHD5, HELQ, HEMK1, HERPUD1, HEXD, HEYL, HGS, HID1, HIPK3, HIRIP3, HLA-E, HLA-F, HMG20B, HNRNPF, HOMER3, HPCAL1, HPN, HPS6, HS1BP3, HS6ST1, HSD11B1L, HSD11B2, HSD17B8, HSD3B7, HSF1, HSPA12B, HSPG2, HTR3A, HYAL1, HYAL2, IDH2, IFI35, IFRD2, IFT140, IFT70A, IGDCC3, IGFBP2, IGFBPL1, IGLON5, IGSF21, IGSF9, IGSF9B, IL10RB, IL17D, IL17RC, IL4R, IL6ST, ILKAP, IMP3, IMPDH1, INAFM1, INF2, INHBE, INO80B, INO80E, INPP5A, INPP5J, INTS1, INTS11, INTS15, INTS5, IP6K1, IPO4, IQCE, IQSEC1, IRF2BP1, IRF3, ISYNA1, ITGA3, ITGA5, ITPKC, ITPRIPL1, JAGN1, JMJD4, JMJD8, JPH3, JUP, KAT5, KATNB1, KAZN, KCNAB2, KCNE5, KCNG1, KCNH2, KCNH6, KCNIP1, KCNK10, KCNK12, KCNK5, KCNN1, KCNQ2, KCTD14, KCTD5, KDM4B, KDM6B, KEAP1, KEL, KHK, KHNYN, KIAA0930, KIAA2013, KIF1A, KIF26A, KIF7, KIFC1, KIRREL1, KLF10, KLF11, KLHDC8A, KLHDC8B, KLHDC9, KLHL21, KLHL22, KLHL25, KLHL26, KLK10, KLRG2, KMT2D, KNDC1, KRABD3, KRI1, KRT18, KRT7, KTI12, L1CAM, LAMA5, LATS2, LAYN, LBH, LCK, LCMT2, LDB1, LDOC1, LENG8, LFNG, LGALS3BP, LGI4, LGMN, LHPP, LIF, LINGO1, LLGL1, LMCD1, LMF1, LMNB2, LONP1, LOXL1, LPAR2, LPCAT1, LPIN2, LRFN1, LRFN3, LRP1, LRP3, LRP5, LRRC14, LRRC41, LRRC45, LRRC75A, LRRC75B, LRWD1, LSM10, LSR, LSS, LTB4R, LTBP4, LYNX1, LZTR1, LZTS1, LZTS2, MACROH2A2, MAEA, MAF1, MAN1B1, MAN2B1, MAN2C1, MAP1S, MAP2K2, MAP2K3, MAP2K7, MAP3K12, MAP3K6, MAP4K2, MAPK12, MAPK8IP1, MAPK8IP3, MAPKAPK2, MAPKAPK3, MARK4, MARS2, MASP1, MAST1, MAST2, MATCAP1, MATK, MAZ, MBD3, MBOAT7, MBP, MCAT, MCM3AP, MCRS1, MDFI, MEA1, MED15, MED16, MED25, MEF2D, MEGF11, MEGF8, MEIS3, MEN1, METRN, METTL26, MFNG, MFSD12, MFSD2A, MFSD2B, MGAT1, MGAT4B, MGAT5B, MIB2, MID1IP1, MIF4GD, MIGA2, MINK1, MLF2, MLST8, MMP14, MMP15, MMP17, MMP2, MNT, MOB2, MOB3A, MOGS, MON1A, MORC2, MOV10, MPND, MPP3, MRGBP, MRM3, MRPL12, MRPL23, MRPL4, MRPL41, MRPL43, MRPS12, MRPS2, MRPS26, MRPS34, MSRB1, MTA1, MTCL2, MTSS2, MUC3A, MUC4, MUTYH, MVB12B, MVD, MXRA5, MXRA8, MYBL2, MYCN, MYDGF, MYH14, MYLIP, MYO18A, MYO9B, NAA80, NACAD, NACC1, NAGK, NAGLU, NALF2, NANOGP8, NAPRT, NAT14, NAT2, NAXD, NBEAL2, NBL1, NCAN, NCBP2AS2, NCKAP5L, NCKIPSD, NCOR2, NCS1, NDRG2, NDST1, NDUFA13, NDUFAF3, NECAB2, NECTIN2, NEFH, NELFA, NELFB, NES, NFASC, NFKB2, NGEF, NGFR, NGRN, NHERF1, NHSL3, NIBAN2, NICOL1, NINJ1, NISCH, NKAIN1, NLGN2, NLGN3, NLRX1, NMRAL1, NOC2L, NOP9, NOS1AP, NOTCH1, NPEPL1, NPHP4, NPLOC4, NPRL3, NPTX2, NPTXR, NR2F6, NRG3, NRGN, NRSN2, NRXN2, NSMCE3, NSMF, NT5C, NT5M, NTMT1, NUDT8, NUMBL, NUP210, NYNRIN, OCEL1, OGDHL, OGFR, OPCML, OPN3, ORMDL3, OTUD5, OXLD1, P2RY11, P3H1, P3H3, P4HB, P4HTM, PABIR1, PABPC5, PACS1, PACS2, PACSIN3, PADI3, PAK4, PALD1, PALM, PAMR1, PANX1, PANX2, PAQR8, PARD6A, PARS2, PASK, PBX2, PC, PCBP3, PCBP4, PCDH1, PCDH19, PCDHAC2, PCED1A, PCIF1, PCK2, PCNX3, PCYT2, PDE2A, PDGFRB, PDLIM2, PDLIM4, PDYN, PDZD4, PELI3, PELO, PELP1, PEPD, PEX11B, PEX16, PEX6, PFKFB4, PFKL, PGAP3, PGAP6, PGGHG, PGP, PHC2, PHF23, PHKG2, PHLDB1, PHYHIP, PI4KA, PI4KB, PIANP, PIAS4, PICK1, PIEZO1, PIGQ, PIGT, PIM1, PIM3, PIP5K1C, PIP5KL1, PISD, PITPNM1, PJA1, PKD1, PKDCC, PKIG, PKN1, PLA2G2A, PLA2G6, PLAGL2, PLAT, PLBD2, PLCD1, PLCG1, PLD2, PLEC, PLEKHG2, PLEKHG3, PLEKHG6, PLEKHH3, PLEKHM2, PLEKHO1, PLIN3, PLPPR2, PLPPR3, PLTP, PLXNA1, PLXNB2, PLXND1, PMVK, PNKP, PNMA1, PNPLA6, PODXL2, POFUT2, POLD1, POLD2, POLG, POLR3H, POLRMT, POM121, POMGNT2, POP7, POR, PORCN, PPARD, PPARGC1A, PPDPF, PPIL6, PPL, PPM1J, PPP1CA, PPP1R13L, PPP1R14A, PPP1R18, PPP1R1A, PPP1R8, PPP1R9B, PPP2R1A, PPP2R2C, PPP2R2D, PPP2R5D, PPP4C, PPRC1, PRDX5, PREX1, PRKCG, PRKCZ, PRKD2, PRMT2IP, PRODH, PROSER2, PRR12, PRR36, PRRC2A, PRRT1, PRRT2, PRRT3, PRSS8, PRX, PSKH1, PSMD3, PTAFR, PTCD1, PTDSS2, PTGS1, PTK7, PTMS, PTOV1, PTP4A3, PTPN23, PTPN5, PTPRF, PTPRN, PTPRN2, PTPRU, PUF60, PURA, PUS1, PUSL1, PVR, PWP2, PXN, PYCARD, PYCR1, PYCR3, PYGB, PYGM, PYM1, QSOX1, QSOX2, RAB11B, RAB11FIP3, RAB36, RAB37, RAB39B, RAB40C, RAB5C, RAB9A, RABGGTA, RABL6, RALY, RANGAP1, RAPGEF1, RAPGEFL1, RARA, RARG, RASD2, RASSF1, RASSF4, RBFOX3, RBM38, RBM42, RBPMS2, RCE1, RCOR2, REC8, REEP2, REEP4, REEP6, RELA, RENBP, RET, RETSAT, REXO1, RFNG, RFX5, RFXANK, RGMA, RGMB, RGP1, RGS10, RGS14, RGS16, RGS3, RHBDD2, RHBDF1, RHBDF2, RHEBL1, RHOBTB2, RHOD, RHOG, RHOH, RHOU, RHPN1, RIC8A, RIMKLA, RIMS4, RING1, RIPK1, RITA1, RNF157, RNF187, RNF26, RNF40, RNPEPL1, ROGDI, RPP25, RPP25L, RPS6KA4, RPTOR, RPUSD1, RRAS, RRP1, RRP12, RSPO4, RTKN, RTL6, RTL8B, RTN2, RTN4R, RTN4RL2, RUFY1, RUNDC3A, RUSF1, RUVBL2, S100A14, S100A16, SAC3D1, SACK1D, SACK1G, SACK1H, SALL2, SAMD4B, SARDH, SART1, SBF1, SBK1, SCAMP4, SCAND1, SCAP, SCARA3, SCARB1, SCN5A, SCO2, SCRIB, SCRN2, SCUBE1, SCYL1, SDC3, SDCBP2, SDF2L1, SDF4, SDK1, SDK2, SEC13, SEC61A1, SELENON, SEMA3F, SEMA4A, SEMA4B, SEMA4C, SEMA4G, SEMA6B, SENP3, SENP8, SERPINE1, SERPINF1, SERPINH1, SERTAD3, SESN2, SETD1A, SEZ6, SEZ6L2, SF1, SF3A2, SFRP2, SGSM2, SGSM3, SGTA, SH2D5, SH3BGRL3, SH3BP1, SH3BP5L, SH3GLB2, SHARPIN, SHC1, SHF, SHISA4, SHISA6, SIAH2, SIGIRR, SIL1, SIPA1, SIRPA, SIRT3, SIT1, SKI, SKIC2, SLC10A3, SLC10A4, SLC12A4, SLC12A7, SLC12A9, SLC13A5, SLC15A3, SLC16A13, SLC19A1, SLC1A4, SLC1A5, SLC22A23, SLC25A1, SLC25A10, SLC25A22, SLC25A23, SLC25A29, SLC25A39, SLC25A43, SLC25A44, SLC26A11, SLC27A1, SLC27A4, SLC29A3, SLC2A1, SLC30A3, SLC33A2, SLC35A2, SLC35A4, SLC35C1, SLC35E4, SLC35H1, SLC37A4, SLC38A10, SLC38A12, SLC39A3, SLC3A2, SLC44A2, SLC4A11, SLC4A2, SLC52A2, SLC61A1, SLC66A1, SLC66A2, SLC67A1, SLC67A2, SLC6A11, SLC6A9, SLC7A5, SLC7A8, SLC8A2, SLITRK5, SLX9, SMAD7, SMARCB1, SMARCD2, SMARCD3, SMIM10L2B, SMO, SMOX, SNAP47, SNAPC2, SNAPC4, SNCG, SNF8, SNN, SNRNP70, SNX21, SNX33, SNX8, SOBP, SOCS5, SOCS6, SORBS3, SOX13, SP2, SPATA2, SPATA20, SPATC1L, SPEG, SPG7, SPIB, SPINDOC, SPINT1, SPPL2B, SPRY2, SPRY4, SPTBN2, SQSTM1, SRC, SRCAP, SREBF1, SRM, SRRM2, SRRM3, SSC4D, SSH3, ST14, ST3GAL4, ST6GALNAC4, ST6GALNAC6, STAC2, STARD10, STARD3, STAT5A, STC2, STEAP3, STK10, STK11, STK11IP, STK16, STRA6, STRADA, STXBP2, SUFU, SUMF1, SUN2, SURF4, SUSD3, SUV39H1, SWI5, SYMPK, SYNGAP1, SYNGR2, SYNGR3, SYT11, SYT2, SYT3, TAB1, TACC3, TADA3, TAF10, TAF6, TAF6L, TAFA5, TAGLN2, TAP1, TARBP2, TARS2, TBC1D10B, TBC1D17, TBC1D9B, TBCD, TBKBP1, TBL2, TCEA2, TCF25, TCF3, TEAD2, TEAD4, TECPR2, TEF, TELO2, TENM4, TENT5B, TEPSIN, TET3, TEX264, TFIP11, THAP11, THAP4, THAP7, THEM6, THEMIS2, THOC6, THPO, THRA, TIE1, TJP3, TK1, TLCD1, TLCD3A, TLCD3B, TLE2, TLE5, TM7SF2, TMC6, TMED9, TMEM11, TMEM115, TMEM121B, TMEM130, TMEM150A, TMEM160, TMEM163, TMEM177, TMEM185B, TMEM200A, TMEM203, TMEM221, TMEM231, TMEM250, TMEM266, TMEM44, TMEM52, TMEM53, TMEM54, TMEM63A, TMEM63B, TMEM88, TMEM8B, TMEM92, TMEM94, TMUB2, TNFRSF10C, TNFRSF11A, TNFRSF12A, TNFRSF8, TNK1, TNN, TOLLIP, TOM1, TOP1MT, TOP3B, TOR1A, TP53I11, TP53RK, TPCN1, TPD52L2, TRABD, TRAF3, TRAF4, TRAF7, TRANK1, TRAP1, TRAPPC12, TRAPPC9, TREX1, TRIB3, TRIM21, TRIM28, TRIM62, TRIM8, TRMT1, TRMT61A, TRPC4AP, TRRAP, TSC2, TSC22D1, TSC22D4, TSEN34, TSPAN15, TSPAN17, TSPAN18, TSPAN9, TSPYL2, TSPYL4, TSR3, TSSC4, TST, TTLL1, TTLL12, TTLL3, TTYH1, TTYH3, TUBB4A, TUBB4B, TUBG1, TUBG2, TUFM, TULP3, TWF1, TXNL4A, TXNRD3, TYK2, TYRO3, TYSND1, UAP1L1, UBALD1, UBAP1, UBE2J2, UBL4A, UBTF, UBXN6, UCK1, ULK1, ULK3, UNC119, UNC5A, UNC5B, UNC93B1, UNKL, UPF1, UQCC4, UQCRFS1, URB2, UROS, USB1, USF2, USP5, UTF1, UVRAG, VAC14, VANGL1, VARS2, VASH1, VASP, VAV2, VGLL4, VPS11, VPS18, VRK3, VRTN, VWA1, VWCE, WDR13, WDR18, WDR24, WDR45B, WDR6, WDR62, WDR81, WDR90, WDTC1, WFS1, WIPI2, WIZ, WLS, WNK2, WRAP53, WRAP73, XPC, XRCC3, YARS2, YBX2, YDJC, YJU2, YKT6, YPEL1, ZBED3, ZBTB22, ZBTB39, ZBTB48, ZBTB7B, ZC3H3, ZC3H7B, ZER1, ZFP36L1, ZFP41, ZFTRAF1, ZFYVE1, ZKSCAN2, ZMYND19, ZNF133, ZNF205, ZNF219, ZNF280D, ZNF282, ZNF335, ZNF358, ZNF414, ZNF428, ZNF511, ZNF512B, ZNF513, ZNF574, ZNF576, ZNF579, ZNF581, ZNF584, ZNF599, ZNF646, ZNF672, ZNF687, ZNF688, ZNF76, ZNF768, ZNF775, ZNF784, ZNF787, ZNRF3, ZSCAN10, ZSWIM4, ZSWIM8, ZXDC
Column: supp_073502.119_Supplemental_TableS1_YTHDF2_DESeqResults_FINAL.xlsx-Upregulated-Unnamed_2
Caption: Supplemental Material

Paper: PMC7266156 (part 1 of 4)
